Paper: PMC5296879
Source: Rummagene, which extracts columns of genes from supplementary tables. Genes are given as human symbols even where the study used another organism, and not in the table's order.

Column: srep42169-s5.xls-Sheet1-UniproKBProteinName
Caption: Supplementary Table 4
Genes (121): ADGRL3 ALB ANAPC1 AQP2 BRAF CA6 CD226 CD52 CDC27 CDH23 CDT1 CFTR CLEC4C CPA6 CSMD3 CTNNB1 DAO DICER1 DND1 DRD5 EEF1A1 EGFR EP300 EPX ERICH6B FOXP1 G3BP2 GALNT17 GH2 GNA15 GNAQ GNAS GRB10 GRB2 H1-4 H3C10 H3C2 H4C5 H4C8 HDAC9 HK2 HLA-DRB1 HLA-DRB5 HRAS HRG HSPD1 IDH1 IDH2 IDI2 IDUA IL36G IRAK4 KIT KRAS LAMA4 LAMP3 MAP2K1 MAP2K7 MAP7 MDM4 MEF2A MET MME MYC NCF4 NME8 NOL10 NOTCH3 NPTN NRAS NSFL1C OGFR OR2M2 OR8H2 PAK2 PAX4 PCDHAC2 PCDHB13 PCDHB8 PCDHGA1 PDHA2 PIK3R1 POLQ POU1F1 PRG4 PRKACA PRTG PTEN PTGS1 RAF1 RB1 RBMX RBMXL1 RELN RGL3 RHOA RPL10L RRN3 S100Z SCN1A SEC63 SF3B1 SH3GL3 SKAP2 SMAD3 SMAD4 SMARCA4 TDG THRA THSD7A TNFRSF1A TP53 TPR TRPV5 TTK TTN UBC XRCC3 YWHAZ ZNF563 ZNF705A

Column: srep42169.nxml--Gene_Name
Caption: and CGC respectively. Moreover, we found 17 of them exist in all three datasets. **Table 6**  132 pfsSNVs that satisfy key pfsSNVs identification criteriaBCORBRAFCTNNB1EGFRHRASIDH1IDH2KRASNCOR1NRASPIK3CAPIK3R1PTENRB1SF3B1SMAD4TP53
Genes (17): BCOR BRAF CTNNB1 EGFR HRAS IDH1 IDH2 KRAS NCOR1 NRAS PIK3CA PIK3R1 PTEN RB1 SF3B1 SMAD4 TP53
